Paper: PMC4295406
Source: Rummagene, which extracts columns of genes from supplementary tables. Genes are given as human symbols even where the study used another organism, and not in the table's order.

Column: 13104_2014_Article_3464.nxml--Fragment
Caption: We used sequences of UCP2 and UCP3 (Canine Genome Draft, NC_006603.3), to design 1**5**  Conditions for PCRF1F2F3F4F5F6F7F8F9F10F11F12F13F14F15
Genes (10): F12 F7 F8 F9 F2 F5 F3 F11 ATP5PF F10
